Paper: PMC10186977 (part 3 of 3)
Source: Rummagene, which extracts columns of genes from supplementary tables. Genes are given as human symbols even where the study used another organism, and not in the table's order.

Column: mmc8.xlsx-Neutrophil-gene
Caption: , 51 , 52 , 53 , 54 , 55 (Figures 5B and S5A–S5C; **Table S7**)  Table S7. Cell clusters and signature genes derived from single-cell omics, related to Figure 6
Genes (1494): AAK1 ABCA1 ABCA7 ABCG1 ABHD2 ABHD3 ABHD5 ABTB1 ACAP1 ACOT9 ACOX1 ACSL1 ACSL4 ACTB ACTG1 ACTN1 ACTN4 ACTR3 ADAM10 ADAR ADD3 ADGRE2 ADGRE3 ADGRE5 ADGRG3 ADIPOR1 ADPGK AFF1 AFF4 AGFG1 AGO2 AGO3 AGO4 AGTPBP1 AGTRAP AHCTF1 AIF1 AKAP13 AKAP19 ALDOA ALOX5 ALOX5AP ALPK1 ALPL AMPD2 ANKRD11 ANKRD12 ANKRD13A ANKRD44 ANP32A ANPEP ANXA11 ANXA3 ANXA5 AOAH AP1G1 AP1S2 AP2B1 AP3B1 AP5B1 APAF1 APC APLP2 APMAP APOBEC3A APOL2 APOL6 AQP9 ARAP1 ARF1 ARF3 ARF4 ARF5 ARFGEF1 ARGLU1 ARHGAP25 ARHGAP26 ARHGAP30 ARHGAP4 ARHGAP45 ARHGDIA ARHGDIB ARHGEF40 ARID1A ARID3A ARID4B ARIH1 ARK2N ARL5B ARL6IP5 ARL8A ARLN ARPC1B ARPC2 ARPC3 ARPC4 ARPC5 ARRB2 ASAH1 ASAP1 ASH1L ATF7IP ATG16L2 ATG2A ATG3 ATG7 ATM ATP11B ATP2A3 ATP2B1 ATP5F1E ATP5IF1 ATP5MC2 ATP5ME ATP5MG ATP5MJ ATP5MK ATP6V0B ATP6V0C ATP6V0D1 ATP6V0E1 ATP6V1B2 ATP6V1G1 AURKAIP1 AVL9 B2M BACH1 BASP1 BAZ1A BAZ2A BAZ2B BBLN BCL2A1 BCLAF1 BEST1 BEX3 BHLHE40 BID BIN2 BLTP1 BMAL1 BMP2K BNIP3L BRD2 BRI3 BRK1 BSG BST1 BST2 BTG1 BTG2 BTN2A1 BTN3A1 BUD31 C16orf54 C19orf38 C1GALT1 C5AR1 C5AR2 C6orf62 CA4 CAB39 CABIN1 CACUL1 CALM1 CALM2 CALM3 CAMK1D CAMP CAP1 CAPNS1 CAPZA2 CAPZB CARD16 CARD8 CARHSP1 CARS2 CASP1 CASP4 CASP8 CAVIN2 CCDC88B CCL3 CCL3L1 CCL4 CCL4L2 CCL5 CCND3 CCNH CCNI CCNL1 CCNY CCPG1 CCR1 CD300A CD302 CD37 CD44 CD46 CD47 CD48 CD53 CD55 CD63 CD74 CD83 CD93 CD99 CDA CDC42 CDC42EP2 CDC42EP3 CDK13 CDK17 CDK19 CDKN1B CDKN2D CDV3 CEBPB CEBPD CELF1 CELF2 CEP63 CFD CFL1 CFLAR CFP CHCHD2 CHD1 CHD2 CHFR CHI3L1 CHMP1B CHMP2A CHMP5 CHP1 CHST11 CHURC1 CIB1 CIMAP1B CIRSR CKAP4 CKLF CLEC12A CLEC2B CLEC4A CLEC4E CLEC7A CLIC1 CLK1 CLTB CLTC CLU CMPK2 CMTM2 CMTM5 CNBP CNIH4 CNN2 CNPY3 COMMD6 COP1 COQ7 CORO1A COTL1 COX4I1 COX5B COX6A1 COX6B1 COX7A2 COX7B COX8A CPD CPPED1 CPQ CR1 CREB1 CREB5 CREBBP CREBRF CRISPLD2 CSDE1 CSF2RB CSF3R CSNK1G2 CSNK2B CSRNP1 CST3 CST7 CSTA CSTB CTBS CTSA CTSD CTSS CTSZ CUL3 CUX1 CXCL1 CXCL8 CXCR1 CXCR2 CXCR4 CYB5R3 CYBA CYFIP2 CYLD CYP4F3 CYRIA CYSTM1 CYTH1 CYTH4 CYTIP DAD1 DAPK2 DAPP1 DAZAP2 DBNL DCAF11 DCP2 DDIT3 DDX17 DDX21 DDX3X DDX5 DDX6 DDX60 DDX60L DEF8 DEK DENND10 DENND3 DGAT2 DGLUCY DHRS7 DICER1 DIP2B DMXL2 DNAJA1 DNAJB6 DNAJC3 DOCK11 DOCK2 DOCK4 DOCK5 DOCK8 DOK3 DPEP2 DPH3 DPYD DRAP1 DTX3L DUSP1 DUSP6 DYNC1LI1 DYNLL1 DYNLT1 DYRK1A DYSF EEF1A1 EEF1D EEF2 EFHD2 EGR3 EHBP1L1 EHD1 EIF1 EIF1AY EIF2AK1 EIF2AK2 EIF4E3 EIF4G2 EIF5 ELF1 ELF2 ELOB EMB EMP3 ENTPD1 EP300 EPB41 EPHB1 EPSTI1 ERBIN ERGIC1 ERICH1 ERN1 ERV3-1 ETV6 EVI2A EVI2B EWSR1 F13A1 FAM107B FAM120A FAM177A1 FAM53C FAM8A1 FAR1 FAS FAU FBXL5 FCAR FCER1G FCGR1A FCGR2A FCGR3A FCGR3B FCGRT FCHO2 FCHSD2 FCN1 FERMT3 FFAR2 FGD3 FGL2 FGR FKBP1A FKBP8 FLI1 FLNA FLOT1 FLOT2 FNDC3B FNIP1 FOLR3 FOS FOSB FOXN3 FPR1 FPR2 FRAT2 FRY FRYL FTH1 FTL FUS FXYD5 FYB1 G0S2 G3BP2 G6PD GAB2 GABARAP GABARAPL1 GABARAPL2 GADD45B GAPDH GAPT GBP1 GBP2 GBP4 GBP5 GCA GDI1 GGNBP2 GHITM GIMAP4 GK GLIPR1 GLIPR2 GLRX GLT1D1 GLUL GMFG GMIP GNA13 GNAI2 GNAI3 GNAQ GNAS GNB2 GNG10 GNG11 GNG2 GNG5 GP9 GPAT3 GPCPD1 GPR65 GPSM3 GPX4 GRAP2 GRINA GRK6 GRN GSK3B GTF2I GUK1 H1-2 H2AC18 H2AC19 H2AC6 H2AZ1 H2AZ2 H2BC18 H2BC21 H3-3A H3-3B H3C10 HACD4 HAPSTR1 HBB HCAR3 HCK HCST HEBP2 HECA HELZ2 HERC3 HERC5 HERPUD1 HES4 HIF1A HIPK3 HLA-A HLA-B HLA-C HLA-E HLA-F HMGB1 HMGB2 HMGN1 HMGN2 HNRNPA2B1 HNRNPA3 HNRNPC HNRNPH3 HNRNPK HNRNPU HOOK2 HRH2 HSBP1 HSD17B11 HSDL2 HSH2D HSP90AA1 HSP90B1 HSPA1A HSPA5 HSPA6 HYCC2 ICAM1 ICAM3 IER2 IER3 IER5 IFI16 IFI35 IFI44 IFI44L IFI6 IFIH1 IFIT1 IFIT2 IFIT3 IFIT5 IFITM1 IFITM2 IFITM3 IFNAR1 IFNGR1 IFNGR2 IFRD1 IGF1R IGF2R IGSF6 IKBIP IKZF1 IL10RA IL13RA1 IL17RA IL1B IL1R2 IL1RAP IL1RN IL2RG IL4R IL6R ILK IMPDH1 INPP5D IP6K1 IPMK IQSEC1 IRAG2 IRAK3 IRF1 IRF2 IRF7 IRF9 IRS2 ISCU ISG15 ISG20 ITGA2B ITGAM ITGAX ITGB1 ITGB2 ITGB3 ITM2B ITPK1 ITSN2 IVNS1ABP JAK2 JAK3 JAML JARID2 JMJD1C JMJD6 JPT1 JTB JUN JUNB JUND KANSL1 KAT6A KATNBL1 KCNJ15 KCNJ2 KDM2A KDM3B KDM4B KDM5A KDM6A KDM6B KDM7A KHDRBS1 KIAA0040 KIAA0319L KIDINS220 KIF2A KLF3 KLHL2 KMT2C KMT2E KPNB1 KRT23 KRTCAP2 LAMP2 LAMTOR1 LAMTOR4 LAMTOR5 LAPTM5 LAT2 LBR LCOR LCP1 LCP2 LEPROT LGALS9 LILRA2 LILRA5 LILRB2 LILRB3 LIMD2 LIMK2 LIMS1 LITAF LMNB1 LMO2 LMTK2 LPAR2 LPGAT1 LPIN2 LPP LRCH4 LRP10 LRRC25 LRRFIP1 LRRK2 LSP1 LST1 LTB LY6E LY96 LYN LYSMD2 LYST LYZ MACROH2A1 MAFF MAML2 MAP1LC3A MAP1LC3B MAP2K3 MAP3K1 MAP3K11 MAP3K2 MAP3K5 MAP3K7CL MAP3K8 MAP4K4 MAPK14 MAPKAPK2 MARCKS MARCKSL1 MARF1 MAX MBD2 MBD5 MBNL1 MBOAT7 MBP MCL1 MCTP1 MCTP2 MDM2 MDM4 ME2 MED13L MED25 MEFV MEGF9 METTL9 MFSD1 MGAM MID1IP1 MIDN MIER1 MKLN1 MLF2 MMD MME MMP9 MNDA MPIG6B MPP1 MPZL1 MRTFA MSRB1 MSRB2 MT-ATP6 MT-ATP8 MT-CO1 MT-CO2 MT-CO3 MT-CYB MT-ND1 MT-ND2 MT-ND4 MT-ND4L MT-ND5 MT2A MTARC1 MTHFS MTMR10 MTMR3 MTPN MTURN MX1 MX2 MXD1 MYADM MYCBP2 MYD88 MYH9 MYL12A MYL12B MYL6 MYL9 MYLIP MYO1F MYO9B N4BP1 N4BP2L2 NABP1 NACA NADK NAGK NAIP NAMPT NAP1L1 NAPA NARF NBEAL2 NBN NBPF14 NBPF19 NBPF26 NCF1 NCF2 NCF4 NCKAP1L NCOA1 NCOA2 NCOA4 NCOR1 NDE1 NDUFA1 NDUFA2 NDUFA3 NDUFB1 NDUFB3 NDUFB6 NEDD8 NEDD9 NFAM1 NFAT5 NFE2 NFE2L2 NFIL3 NFKB1 NFKB2 NFKBIA NFKBID NFKBIZ NHERF1 NHSL2 NIBAN1 NICOL1 NINJ1 NIPBL NKTR NLRC5 NLRP1 NLRP12 NMI NOP10 NOTCH1 NOTCH2 NPC2 NQO2 NR4A2 NRBF2 NRDC NRGN NSD3 NT5C2 NT5C3A NUAK2 NUB1 NUCB1 NUDT5 NUFIP2 NUMB NUP214 NUP50 NUP98 OAS1 OAS2 OAS3 OASL OAZ1 OAZ2 ODC1 OGA OGFR OGFRL1 OGT ORAI2 ORM1 OSBPL8 OSER1 OSM OST4 OSTF1 P2RY13 PADI2 PADI4 PAFAH1B1 PAG1 PAIP2 PAN3 PARK7 PARP10 PARP12 PARP14 PARP8 PARP9 PATL2 PBXIP1 PCBP1 PCF11 PCGF5 PCNX1 PDCD4 PDE4B PDLIM7 PECAM1 PELI1 PELI2 PET100 PF4 PF4V1 PFDN5 PFKFB3 PFN1 PGAM1 PGD PGGHG PGLS PGLYRP1 PGRMC1 PGS1 PHACTR1 PHF11 PHF12 PHF20 PHF21A PHIP PHOSPHO1 PI3 PIAS1 PICALM PIGX PIK3AP1 PIK3CD PIK3R5 PILRA PIM3 PIP4K2A PKM PKN2 PLAGL1 PLAU PLAUR PLCB2 PLEKHM1 PLK3 PLP2 PLPPR2 PLSCR1 PLXDC2 PLXNC1 PMAIP1 PML PNISR PNPLA2 PNRC1 POLR2A POLR2J POMP PPBP PPCDC PPDPF PPIA PPIB PPIF PPP1CA PPP1CB PPP1R10 PPP1R12B PPP1R15A PPP1R18 PPP1R9B PPP2R5A PPP3R1 PPP4C PPP4R1 PPP4R3A PPP4R3B PRAM1 PRDM2 PRDX5 PRDX6 PRELID1 PREX1 PRKAR1A PRKAR2B PRKCB PRKCD PRKD2 PRMT2 PRMT2IP PROK2 PRR13 PRR7 PRRC2C PSAP PSD4 PSENEN PSMA7 PSMB10 PSMB3 PSMB8 PSMB9 PSMD4 PSME1 PSME2 PSTPIP1 PTAFR PTBP3 PTEN PTGS1 PTGS2 PTMA PTP4A2 PTPN12 PTPN18 PTPRA PTPRC PTPRE PTPRJ PTPRN2 PTTG1IP PXK PXN PYCARD PYGL QKI QPCT R3HDM4 RAB11A RAB11FIP1 RAB14 RAB18 RAB1B RAB24 RAB27A RAB32 RAB3D RAB5C RAB5IF RAB7A RAB8A RAB8B RABAC1 RABGAP1L RAC1 RAC2 RACK1 RAF1 RALB RALBP1 RAP1A RAP1B RARA RASGRP2 RASSF2 RASSF3 RBBP6 RBCK1 RBM23 RBM25 RBM33 RBM39 RBM47 RBM5 RBM8A RBP7 RBPJ RC3H1 RCOR1 RCSD1 REEP5 REL RELB RELL1 RERE RESF1 RFFL RFLNB RGL4 RGS10 RGS14 RGS18 RGS19 RGS2 RHBDF2 RHOA RHOB RHOG RHOQ RICTOR RIGI RILPL2 RIOK3 RIPOR2 RLF RLIM RNASE6 RNASEK RNASET2 RNF10 RNF11 RNF13 RNF130 RNF141 RNF144B RNF145 RNF149 RNF169 RNF181 RNF213 RNF24 RNPEPL1 ROCK1 ROPN1L RPL10 RPL11 RPL12 RPL13 RPL13A RPL14 RPL15 RPL17 RPL18 RPL18A RPL19 RPL21 RPL23 RPL24 RPL26 RPL27 RPL27A RPL28 RPL29 RPL3 RPL30 RPL31 RPL32 RPL34 RPL35A RPL36 RPL36AL RPL37 RPL37A RPL38 RPL39 RPL41 RPL6 RPL7 RPL7A RPL8 RPL9 RPLP1 RPLP2 RPS11 RPS12 RPS13 RPS14 RPS15 RPS15A RPS16 RPS18 RPS19 RPS2 RPS21 RPS23 RPS24 RPS25 RPS26 RPS27 RPS27A RPS28 RPS29 RPS3 RPS3A RPS4X RPS6 RPS6KA5 RPS7 RPS8 RPS9 RSAD2 RSRP1 RSU1 RTF1 RTF2 RTN3 RUBCNL RXRA RYBP S100A11 S100A12 S100A4 S100A6 S100A8 S100A9 S100P S1PR4 SAMD8 SAMD9 SAMD9L SAMHD1 SAMSN1 SAP18 SARAF SAT1 SBF2 SBNO2 SCAF11 SCAND1 SCLT1 SDCBP SEC14L1 SEC61B SEC62 SECTM1 SEL1L SELENOK SELL SELPLG SEMA4A SEMA4D SERF2 SERPINA1 SERPINB1 SERPING1 SET SF1 SF3B1 SF3B6 SFT2D1 SGK1 SH3BGRL SH3BGRL3 SH3BP2 SH3KBP1 SHFL SHISA5 SHKBP1 SIGLEC10 SIK3 SIPA1 SIPA1L1 SIRPA SKAP2 SKIL SKP1 SLC11A1 SLC12A6 SLC12A9 SLC15A4 SLC16A3 SLC25A3 SLC25A37 SLC2A3 SLC38A2 SLC40A1 SLC43A2 SLC44A2 SLC45A4 SLC49A4 SLC6A6 SLC8A1 SLCO3A1 SLPI SMAP2 SMCHD1 SMG1 SNAP23 SNN SNRNP70 SNX10 SNX13 SNX18 SNX20 SNX3 SNX6 SOD2 SORL1 SOS2 SP100 SP110 SP140 SP3 SPAG9 SPARC SPATA13 SPCS1 SPEN SPG11 SPG21 SPI1 SPOPL SPTY2D1 SQOR SQSTM1 SRGN SRP14 SRPK1 SRRM2 SRSF9 SSH2 ST8SIA4 STAT1 STAT2 STAT3 STAT5B STAT6 STEAP4 STK10 STK17B STK38 STK4 STMP1 STX10 STX11 STX16 STX3 STX7 STXBP2 SULT1A1 SULT1B1 SUMO1 SUMO2 SUN2 SUPT4H1 SUSD6 SYAP1 SYF2 SYNE2 TACC3 TAF10 TAF7 TAGAP TAGLN2 TALDO1 TAP1 TAPBP TBC1D1 TBC1D10C TBXAS1 TCF25 TCP11L2 TET2 TGFB1 TGFBR2 THEMIS2 TIMP1 TIMP2 TKT TLE3 TLE4 TLN1 TLR1 TLR2 TLR4 TLR6 TM9SF2 TMA7 TMBIM4 TMBIM6 TMCC3 TMEM120A TMEM123 TMEM131 TMEM131L TMEM140 TMEM154 TMEM164 TMEM219 TMEM50A TMEM59 TMEM91 TMSB10 TMSB4X TMX4 TNFAIP2 TNFAIP3 TNFAIP6 TNFRSF14 TNFRSF1A TNFRSF1B TNFSF10 TNFSF13B TNRC6B TOMM7 TOP1 TOPORS TP53I11 TP53INP2 TPD52L2 TPI1 TPM3 TPM4 TPR TPT1 TRA2B TRAF3IP3 TRAFD1 TRANK1 TRAPPC1 TRAPPC5 TREML1 TRIM21 TRIM22 TRIM25 TRIM38 TRIM56 TRIM58 TRIR TRMT112 TRPC4AP TSC22D1 TSC22D3 TSEN34 TSPO TSTD1 TUBA1A TUBA1B TUBA4A TUBB1 TUT7 TXN TXNDC17 TXNIP TXNRD1 TYMP TYROBP TZMP1 UBA52 UBALD2 UBB UBC UBE2D1 UBE2D2 UBE2D3 UBE2J1 UBE2L6 UBE2M UBE2S UBL5 UBN1 UBR2 UBXN4 UCP2 UIMC1 UNC93B1 UPF2 UQCR10 UQCR11 UQCRB UQCRH USP10 USP15 USP25 USP3 USP32 USP4 USP8 UTRN VAPA VASP VCL VCP VCPIP1 VIM VMP1 VNN2 VPS13B VPS28 VPS37B VPS8 VSIR WAPL WASHC4 WBP2 WDR83OS WIPF1 WNK1 WSB1 WWP2 XAF1 XPO6 XRN1 XRN2 YBX1 YME1L1 YPEL3 YPEL5 YTHDC1 YWHAB YWHAH YWHAZ ZBED11 ZBP1 ZBTB37 ZC3HAV1 ZCCHC2 ZEB2 ZFAND3 ZFC3H1 ZFP36 ZFP36L1 ZFP36L2 ZFYVE16 ZMAT2 ZMIZ1 ZNF106 ZNF207 ZNF267 ZNF281 ZNF292 ZNF33A ZNF467 ZNF638 ZNFX1 ZSWIM6 ZYX ZZEF1
